Paper: PMC11846494
Gene lists read by software from the paper's tables and supplementary files (Rummagene). Names were converted to human gene symbols, whatever the organism studied; row order is not kept.

Column: mmc2.docx-0-Supplementary_Table_118_tested_genes_of_the_AlphaLiquid_100_NGS_panel
Genes (15): DPYD, TP53, KIT, SETD2, NF2, ABL1, ATM, IDH1, FGFR2, CBL, PALB2, RB1, PPP2R2A, MLH1, CDK6

Column: mmc2.docx-0-Supplementary_Table_118_tested_genes_of_the_AlphaLiquid_100_NGS_panel_1
Genes (14): NFE2L2, MPL, AKT1, CDKN2A, RET, PTEN, SMAD4, EGFR, BARD1, CCND1, KRAS, TSC1, IDH2, FGFR3

Column: mmc2.docx-0-Supplementary_Table_118_tested_genes_of_the_AlphaLiquid_100_NGS_panel_2
Genes (15): TSC2, IGF1R, MAP2K1, PTPN11, AKT2, RHEB, PDGFRA, BCR, FLT3, CCND2, CEBPA, ERBB2, SMO, NOTCH1, MSH2

Column: mmc2.docx-0-Supplementary_Table_118_tested_genes_of_the_AlphaLiquid_100_NGS_panel_3
Genes (15): MSH6, GATA3, NPM1, JAK2, ALK, RAD51B, ERBB3, MAP2K2, U2AF1, CCNE1, BRAF, STAG2, CHEK1, PDGFRB, RHOA

Column: mmc2.docx-0-Supplementary_Table_118_tested_genes_of_the_AlphaLiquid_100_NGS_panel_4
Genes (15): PIK3CA, VHL, BRCA1, STK11, RAD51C, GNA11, APC, MTOR, JAK3, CHEK2, NRAS, ESR1, CD274, RIT1, MAPK1

Column: mmc2.docx-0-Supplementary_Table_118_tested_genes_of_the_AlphaLiquid_100_NGS_panel_5
Genes (15): RAD51D, FANCL, NTRK1, AR, MAPK3, GNAQ, BRCA2, MYC, CSF1R, TCF7L2, KDM6A, PIK3R1, CDH1, RNF43, UGT1A1

Column: mmc2.docx-0-Supplementary_Table_118_tested_genes_of_the_AlphaLiquid_100_NGS_panel_6
Genes (14): ARAF, MDM2, BRIP1, MYCN, ROS1, NTRK2, KDR, FBXW7, TERT, RAD54L, PMS2, GNAS, CTNNB1, CDK12

Column: mmc2.docx-0-Supplementary_Table_118_tested_genes_of_the_AlphaLiquid_100_NGS_panel_7
Genes (14): DDR2, NF1, TOP2A, NTRK3, HRAS, ARID1A, RAF1, CDK4, FGFR1, PPP2R1A, RUNX1, MET, KEAP1, BTK
